Paper: PMC10548653
Source: Rummagene, which extracts columns of genes from supplementary tables. Genes are given as human symbols even where the study used another organism, and not in the table's order.

Column: 13321_2023_766_MOESM1_ESM.docx-0-Protein; 13321_2023_766_MOESM1_ESM.docx-1-Protein; 13321_2023_766_MOESM1_ESM.docx-2-Protein; 13321_2023_766_MOESM1_ESM.docx-3-Protein; 13321_2023_766_MOESM1_ESM.docx-4-Protein; and 5 more
Caption: The complete workflow of our model in this study is shown in Fig. **1**  Additional file 1: Fig. S1. Reference molecules and scaffolds on the CDK2 protein. Fig. S2. Reference molecules and scaffolds on the EGFR protein. Fig. S3. Reference molecules and scaffolds on the JAK1 protein. Fig. S4. Reference molecules and scaffolds on the LRRK2 protein. Fig. S5. Reference molecules and scaffolds on the PIM1 protein. Table S1. The result of the AAE model on general generative model evaluation metrics (GEM). Table S2. The result of the VAE model on general generative model evaluation metrics (GEM). Table S3. The result of the LatentGAN model on general generative model evaluation metrics (GEM). Table S4. The result of the QBMG model on general generative model evaluation metrics (GEM). Table S5. The result of the SyntaLinker model on general generative model evaluation metrics (GEM). Fig. S6. Chemical space of generated molecules and bioactive ligands of five distinct targets: (A) CDK2, (B) JAK1, (C) EGFR, (D) LRRK2, and (E) PIM1 visualized by t-SNE dimensionality reduction. Fig. S7. Correlation between the experimental activity values of 100 reference molecules and the activity values predicted by GraphDTA. Table S6 and S7. The performance comparison between our model and baseline models on scaffold hopping generative model evaluation metrics (SEM) among five distinct targets: CDK2, JAK1, EGFR, LRRK2, and PIM1. The best 10% and 30% molecules generated by each model were evaluated. Fig. S8. The success rate of the best 30% molecules evaluated by GraphDTA and LeDock represented as a swarm plot. Swarm plot of success rate evaluated by GraphDTA for 20 reference compounds among the five targets. Fig. S9. The binding poses of the reference compound against LRRK2. The yellow dot line denotes the hydrogen bond.)
Genes (5): JAK1 EGFR LRRK2 CDK2 PIM1
